Paper: PMC12553457 (part 6 of 6)
Gene lists read by software from the paper's tables and supplementary files (Rummagene). Names were converted to human gene symbols, whatever the organism studied; row order is not kept.

Column: 041738-T-s001.xlsx-Table_S20-Table_S20_NK-cells_DEG_Between_Arterial_and_Venous_Clots
Genes (1408): ABCB1, ABCF1, ABHD17A, ABI1, ABLIM1, ABR, ACAP1, ACAP2, ACTB, ACTG1, ACTN4, ACTR2, ACTR3, ACYP2, ADAM10, ADAR, ADD1, ADGRE5, ADGRG1, ADK, ADSS2, AEBP2, AFF1, AFF4, AGO2, AGO3, AGPAT4, AGTPBP1, AHNAK, AKAP10, AKAP13, AKNA, AKT3, ALOX5AP, AMD1, ANAPC16, ANKHD1, ANKIB1, ANKRD11, ANKRD12, ANKRD17, ANKRD44, ANP32B, ANP32E, ANXA1, AOAH, AP3B1, APBA2, APBB1IP, APMAP, APOBEC3C, APOBEC3G, APOL6, APRT, ARAP2, ARB2A, ARF1, ARF6, ARFGEF1, ARGLU1, ARHGAP15, ARHGAP25, ARHGAP26, ARHGAP30, ARHGAP35, ARHGAP9, ARHGDIB, ARHGEF3, ARHGEF7, ARID1B, ARID2, ARID4B, ARIH1, ARIH2, ARL15, ARL4C, ARL6IP1, ARL6IP4, ARL6IP5, ARLN, ARPC1B, ARPC2, ARPC3, ARPC4, ARPC5, ARRDC3, ASAP1, ASB3, ASH1L, ATF7IP, ATG12, ATG7, ATM, ATOSA, ATP10A, ATP11B, ATP1B3, ATP2B1, ATP2B4, ATP5F1D, ATP5F1E, ATP5IF1, ATP5MC2, ATP5MC3, ATP5ME, ATP5MF, ATP5MG, ATP5MJ, ATP5MK, ATP5PF, ATP6V0E1, ATP6V1G1, ATP8A1, ATP9B, ATRX, ATXN1, ATXN2, ATXN7, ATXN7L1, AUTS2, B2M, B4GALT1, BABAM2, BACH1, BAZ1A, BBLN, BBS9, BBX, BCAS3, BCL11B, BCL9L, BCLAF1, BHLHE40, BICRAL, BIN2, BIRC6, BLTP1, BNC2, BNIP3L, BOD1L1, BPTF, BRAF, BRD10, BRD2, BRD4, BRD7, BRK1, BRWD1, BST2, BTBD9, BTF3, BTG1, BTG2, BTN3A2, BZW1, C11orf58, C12orf57, C12orf75, C19orf53, C1orf21, C1orf56, C9orf78, CAB39, CACYBP, CALM1, CALM2, CALR, CAMK1D, CAP1, CAPZA1, CAPZB, CARD11, CARD16, CARD8, CASP4, CAST, CBLB, CBX3, CCDC85B, CCDC88C, CCDC91, CCL3, CCL4, CCL5, CCM2, CCND2, CCND3, CCNH, CCNI, CCNL1, CCNY, CCPG1, CCSER2, CD164, CD2, CD247, CD37, CD38, CD46, CD47, CD48, CD52, CD53, CD58, CD63, CD69, CD7, CD74, CD81, CD96, CD99, CDC42, CDC42SE1, CDC42SE2, CDK13, CDK17, CDKAL1, CDKN1B, CDV3, CDYL, CEBPB, CEBPD, CELF1, CELF2, CEMIP2, CEP350, CEP78, CEP85L, CERT1, CFL1, CFLAR, CHCHD2, CHD1, CHD2, CHD6, CHD9, CHIC2, CHMP4A, CHST11, CHST12, CHURC1, CIB1, CIRBP, CKLF, CLASP1, CLASP2, CLEC2B, CLEC2D, CLIC1, CLIC3, CLK1, CMC1, CMIP, CNBP, CNOT2, CNOT4, CNOT6L, COA1, COG5, COMMD6, COP1, COPB1, COPS9, CORO1A, COX4I1, COX5B, COX6A1, COX6B1, COX6C, COX7A2, COX7B, COX7C, COX8A, COXFA4, CPQ, CRADD, CREB1, CREBBP, CREBRF, CREM, CRIP1, CRLF3, CSDE1, CSGALNACT2, CSNK1A1, CST7, CSTB, CTBP2, CTDSPL2, CTNNB1, CTSC, CTSD, CTSS, CTSW, CUL3, CUX1, CXCL8, CXCR4, CYBA, CYFIP2, CYLD, CYRIB, CYTH1, CYTIP, DAZAP2, DBI, DDIT4, DDX17, DDX18, DDX24, DDX3X, DDX46, DDX5, DDX6, DEK, DENND1A, DENND4A, DENND4C, DGKD, DHRS7, DHX36, DIAPH1, DIP2A, DIPK1A, DLG1, DNAJA1, DNAJB1, DNAJB14, DNAJB6, DNAJC1, DNAJC8, DNM2, DOCK10, DOCK11, DOCK2, DOCK4, DOCK5, DOCK8, DOK2, DPYD, DRAP1, DSTN, DUSP1, DUSP16, DUSP2, DYM, DYNC1H1, DYNLL1, DYRK1A, EDF1, EEF1A1, EEF1B2, EEF1D, EEF1G, EEF2, EEIG2, EFHD2, EHMT1, EID1, EIF1, EIF1AX, EIF2S2, EIF3A, EIF3E, EIF3F, EIF3G, EIF3H, EIF3J, EIF3K, EIF4A1, EIF4A2, EIF4B, EIF4G2, EIF4G3, EIF5, EIF5B, ELF1, ELF2, ELMO1, ELOB, EMB, EML4, EMP3, ENO1, ENSA, ENY2, EP300, EPB41, EPC1, EPHA4, EPS15, ERBIN, ERC1, ERGIC1, ERH, ERN1, ERP29, ETV6, EVI2A, EVI2B, EXOC4, EZR, F2R, FAF1, FAM107B, FAM120B, FAM133B, FAM177A1, FAU, FBXL17, FBXL20, FBXO11, FBXO34, FBXW11, FBXW7, FCER1G, FCGR3A, FCHSD2, FGD3, FGFBP2, FLI1, FLNA, FMNL1, FNBP1, FNDC3A, FNDC3B, FNIP1, FOS, FOSL2, FOXJ3, FOXN3, FOXO1, FOXO3, FOXP1, FRG1, FRYL, FTH1, FTL, FUS, FXR1, FXYD5, FYB1, FYN, G3BP2, GAB2, GABARAP, GABARAPL1, GABARAPL2, GADD45B, GALNT10, GALNT11, GAPDH, GAS7, GATAD2A, GATAD2B, GBP5, GCC2, GCHFR, GFOD1, GIMAP4, GIMAP7, GK5, GLCCI1, GLG1, GLIPR1, GLS, GMFG, GNAI2, GNAS, GNB1, GNG2, GNG5, GNLY, GNPTAB, GOLGA4, GOLM2, GPATCH8, GPBP1, GPCPD1, GPR65, GPX4, GRB2, GRK2, GSK3B, GSTP1, GTF2I, GUK1, GZMA, GZMB, GZMH, GZMM, H2AZ1, H2AZ2, H3-3A, H3-3B, HAVCR2, HBA1, HBA2, HBB, HCST, HDAC4, HECTD1, HELZ, HEMGN, HERC1, HERC4, HIF1A, HINT1, HIP1, HIPK2, HIVEP2, HIVEP3, HLA-A, HLA-B, HLA-C, HLA-DPB1, HLA-E, HLA-F, HMGB1, HMGB2, HMGN1, HMGN2, HMGN3, HNRNPA1, HNRNPA2B1, HNRNPA3, HNRNPDL, HNRNPF, HNRNPH1, HNRNPK, HNRNPR, HNRNPU, HNRNPUL1, HOPX, HP1BP3, HSP90AA1, HSP90AB1, HSP90B1, HSPA1A, HSPA1B, HSPA5, HSPA8, HSPD1, HSPE1, ID2, IDS, IER2, IFITM1, IFITM2, IFNAR2, IGF1R, IGF2R, IK, IKZF1, IKZF3, IL10RA, IL2RB, IL2RG, IL32, INPP4A, INPP5D, INTS6, IQGAP1, IQGAP2, IRF1, ISCU, ISG20, ITCH, ITFG1, ITGAL, ITGB1, ITGB2, ITK, ITM2B, ITPR2, ITSN2, IVNS1ABP, JARID2, JAZF1, JMJD1C, JOSD1, JTB, JUN, JUNB, JUND, KANSL1, KAT2B, KAT6A, KAT6B, KDM2A, KDM2B, KDM4C, KDM6A, KDM7A, KIF2A, KLF12, KLF13, KLF2, KLF3, KLF6, KLHL24, KLRB1, KLRD1, KLRF1, KMT2A, KMT2C, KRAS, KRTCAP2, KTN1, L3MBTL4, LAMTOR4, LAPTM5, LBH, LBR, LCOR, LCORL, LCP1, LCP2, LDHA, LEPROTL1, LGALS1, LIMD2, LITAF, LNPEP, LPCAT1, LPGAT1, LPIN2, LPP, LRBA, LRCH3, LRRFIP1, LSM14A, LSM8, LSP1, LUC7L2, LUZP1, LY6E, LYAR, LYN, LYST, MACF1, MAF, MAML2, MAN1A2, MAP1LC3B, MAP2K5, MAP3K2, MAP3K5, MAP4K4, MAPK1, MAPRE2, MARK3, MATK, MBD5, MBNL1, MBP, MCL1, MCTP2, MED13, MED13L, MEGF9, METRNL, MGAT4A, MIA2, MIDN, MIF, MKLN1, MLLT3, MLLT6, MNAT1, MOB1A, MON2, MORF4L1, MPHOSPH8, MPP7, MRPS6, MSI2, MSN, MT-ATP6, MT-CO1, MT-CO2, MT-CO3, MT-CYB, MT-ND1, MT-ND2, MT-ND3, MT-ND4, MT-ND5, MT-ND6, MT2A, MTDH, MTPN, MTSS1, MXD1, MXD4, MYCBP2, MYH9, MYL12A, MYL12B, MYL6, MYO1F, MYO9B, MZT2B, N4BP1, NAA50, NACA, NAMPT, NAP1L1, NAP1L4, NCALD, NCOA1, NCOA2, NCOA3, NCOA7, NCOR1, NCR1, NDUFA1, NDUFA11, NDUFA13, NDUFA3, NDUFB1, NDUFB11, NDUFB2, NDUFB4, NDUFC2, NDUFS5, NEDD8, NEDD9, NEK7, NF1, NFAT5, NFATC2, NFATC3, NFE2L2, NFKB1, NFKBIA, NHERF1, NIBAN1, NIPBL, NKG7, NKTR, NLRP1, NOP10, NOP53, NPC1, NPM1, NR3C1, NR4A2, NRDC, NSA2, NSD1, NSMCE2, NT5C2, NUB1, NUCKS1, NUCLEOLIN, NUMB, NUP98, OAZ1, ORMDL1, OSBPL5, OSBPL8, OST4, OSTF1, OTULIN, P2RY8, PA2G4, PABPC1, PACS1, PAFAH1B1, PAIP2, PAM, PAN3, PARK7, PARP14, PARP4, PARP8, PAXX, PBX3, PCBP1, PCBP2, PCED1B, PCGF5, PCM1, PCMTD1, PCNX1, PCNX4, PCSK7, PDCD4, PDE3B, PDE4B, PDE4D, PDE7A, PDGFD, PDIA3, PDS5A, PDS5B, PET100, PFDN5, PFN1, PGK1, PHACTR2, PHC3, PHF20L1, PHF21A, PHF3, PHIP, PIAS1, PIBF1, PICALM, PIK3AP1, PIK3CD, PIK3IP1, PIK3R1, PIK3R5, PIP4K2A, PITPNC1, PKN2, PLAAT4, PLAC8, PLCB1, PLCG2, PLCL2, PLEK, PLEKHA2, PNISR, PNN, PNRC1, PNRC2, POLR2L, POMP, PPBP, PPDPF, PPIA, PPIB, PPIG, PPM1B, PPP1CB, PPP1R10, PPP1R12A, PPP1R16B, PPP1R18, PPP1R2, PPP2R2A, PPP2R5A, PPP2R5C, PPP3CA, PPP3CC, PPP3R1, PPP6R2, PPP6R3, PRDM2, PRDX5, PRDX6, PRELID1, PREX1, PRF1, PRKACB, PRKAR1A, PRKCB, PRKCH, PRKCQ, PRKX, PRMT2, PRP4K, PRPF38B, PRR13, PRR5L, PRRC2B, PRRC2C, PSAP, PSMA7, PSMB1, PSMB8, PSMB9, PSME1, PSME2, PSME4, PSPC1, PTBP3, PTEN, PTGER4, PTGES3, PTK2B, PTMA, PTP4A2, PTPN12, PTPN22, PTPN4, PTPN7, PTPRA, PTPRC, PTPRE, PTPRJ, PUM1, PUM2, PYHIN1, QKI, R3HDM2, RAB11A, RAB1A, RAB27A, RAB2A, RAB7A, RAB8B, RABAC1, RABEP1, RABGAP1L, RABGEF1, RAC1, RAC2, RACK1, RAD21, RAD23B, RAD51B, RALGAPA1, RAN, RAP1A, RAP1GDS1, RAPGEF1, RAPGEF6, RASA1, RASA2, RASA3, RASSF3, RASSF5, RB1, RB1CC1, RBBP4, RBL2, RBM25, RBM26, RBM3, RBM33, RBM38, RBM39, RBM6, RBM8A, RBMS1, RBMX, RBX1, RC3H1, RCSD1, REL, RERE, RESF1, RFC1, RFTN1, RFX3, RGS2, RHOA, RICTOR, RIN3, RIOK3, RIPOR2, RLF, RNASEK, RNF111, RNF125, RNF13, RNF130, RNF149, RNF166, RNF168, RNF213, RNF38, RNMT, ROCK1, RORA, RPAP2, RPL10, RPL10A, RPL11, RPL12, RPL13, RPL13A, RPL14, RPL15, RPL17, RPL18, RPL18A, RPL19, RPL21, RPL22, RPL23, RPL23A, RPL24, RPL26, RPL27, RPL27A, RPL28, RPL29, RPL3, RPL30, RPL31, RPL32, RPL34, RPL35, RPL35A, RPL36, RPL36A, RPL36AL, RPL37, RPL37A, RPL38, RPL39, RPL4, RPL41, RPL5, RPL6, RPL7, RPL7A, RPL8, RPL9, RPLP0, RPLP1, RPLP2, RPRD2, RPS10, RPS11, RPS12, RPS13, RPS14, RPS15, RPS15A, RPS16, RPS17, RPS18, RPS19, RPS2, RPS20, RPS21, RPS23, RPS24, RPS25, RPS26, RPS27, RPS27A, RPS27L, RPS28, RPS29, RPS3, RPS3A, RPS4X, RPS5, RPS6, RPS6KA3, RPS7, RPS8, RPS9, RPSA, RRBP1, RSF1, RSL24D1, RSRC2, RSRP1, RTF1, RUNX1, RUNX3, RWDD1, S100A10, S100A11, S100A4, S100A6, SAMD3, SAMD9, SAMSN1, SAP18, SARAF, SAT1, SBF2, SCAF11, SCAF8, SCAPER, SCLT1, SCML4, SDCBP, SEC11A, SEC61B, SEC61G, SEC62, SELENOH, SELENOK, SELENOW, SELPLG, SEM1, SEMA4D, SENP6, SENP7, SEPTIN2, SEPTIN6, SEPTIN7, SEPTIN9, SERBP1, SERF2, SERINC1, SERP1, SERPINB1, SET, SETD2, SETD5, SETX, SF1, SF3B1, SFMBT2, SFPQ, SGMS1, SH2D2A, SH3BGRL, SH3BGRL3, SH3GLB1, SH3KBP1, SIDT1, SIK3, SIPA1L1, SKAP1, SKAP2, SKIL, SKP1, SLA, SLA2, SLC25A3, SLC25A37, SLC25A5, SLC25A6, SLC2A3, SLC38A1, SLC38A2, SLC9A9, SLCO3A1, SLFN12L, SLFN5, SLTM, SMAD2, SMAD7, SMARCA2, SMARCA5, SMARCC1, SMCHD1, SMG1, SMG6, SMURF2, SMYD3, SNRK, SNRPB, SNRPB2, SNRPD2, SNRPG, SNX14, SNX6, SOD1, SOD2, SON, SORL1, SOS1, SOS2, SP100, SP110, SP140, SP3, SPAG9, SPATA13, SPCS1, SPCS2, SPCS3, SPG11, SPIDR, SPN, SPOCK2, SPON2, SRGN, SRP14, SRP19, SRPK2, SRRM1, SRRM2, SRSF10, SRSF11, SRSF2, SRSF3, SRSF5, SRSF7, SRSF9, SSBP1, SSH2, SSR2, SSR4, ST3GAL5, ST6GAL1, ST8SIA4, STAG1, STAG2, STAT4, STAT5B, STAU2, STIM1, STIM2, STK10, STK17A, STK17B, STK38, STK39, STK4, STT3B, STX8, STXBP5, SUB1, SUCLG2, SUMO2, SUN2, SYAP1, SYF2, SYK, SYNE1, SYNRG, SYTL2, SYTL3, TAB2, TACC1, TAF15, TAF1D, TAF7, TAGLN2, TANC2, TANK, TAOK1, TAOK3, TAPBP, TBC1D22A, TBC1D2B, TBC1D5, TBCA, TBL1X, TBL1XR1, TCEA1, TCF12, TCF25, TENT2, TERF1, TERF2IP, TES, TET2, TFDP2, TGFB1, TGFBR2, TGFBR3, TGOLN2, THRAP3, TIMP1, TLE4, TLE5, TLN1, TM9SF3, TMA7, TMBIM4, TMBIM6, TMCC1, TMCO1, TMEM131, TMEM131L, TMEM14B, TMEM181, TMEM258, TMEM50A, TMEM59, TMEM71, TMF1, TMSB10, TMSB4X, TNFAIP3, TNFAIP8, TNFRSF1B, TNIK, TNKS, TNRC6A, TNRC6B, TNRC6C, TOMM20, TOMM7, TOP1, TOP2B, TOX, TPI1, TPM3, TPM4, TPR, TPT1, TRA2A, TRA2B, TRAF3IP3, TRANK1, TRAPPC9, TRERF1, TRIM22, TRIM33, TRIP12, TRIR, TRMT112, TRPC4AP, TRPM7, TSC22D3, TTC14, TTC17, TTC3, TTC39C, TUBA4A, TUT4, TUT7, TXK, TXNIP, TYROBP, U2SURP, UBA52, UBAC2, UBB, UBC, UBE2B, UBE2D2, UBE2D3, UBE2H, UBE2I, UBE2K, UBE2R2, UBE2V1, UBL5, UBR1, UBR2, UBXN1, UBXN4, UHMK1, UPF2, UPP1, UQCR10, UQCR11, UQCRB, UQCRH, UQCRQ, USP15, USP25, USP3, USP33, USP34, USP47, USP8, USP9X, UTRN, UVRAG, UXT, VAMP2, VAMP8, VAPA, VAV3, VDAC1, VIM, VOPP1, VPS13B, VPS28, VPS37B, VPS4B, VPS8, VTI1A, WAC, WDPCP, WDR26, WDR7, WDR83OS, WIPF1, WNK1, WSB1, WWOX, XKR6, XPO1, XRN1, XYLT1, YBX1, YPEL1, YPEL3, YPEL5, YWHAB, YWHAZ, YY1, ZBTB1, ZBTB16, ZBTB20, ZBTB7A, ZC3H13, ZC3HAV1, ZCCHC7, ZDHHC20, ZEB2, ZFAND3, ZFP36, ZFP36L1, ZFP36L2, ZFR, ZFYVE28, ZHX2, ZMYM2, ZMYND8, ZNF148, ZNF207, ZNF292, ZNF609, ZNF638, ZNF644, ZNF652, ZNF83, ZSWIM6
